Gene lists read by software from the paper's tables and supplementary files (Rummagene). Names were converted to human gene symbols, whatever the organism studied; row order is not kept.

Genes (27): SERPINA1 MSRA NAV3 CACNA1I RYBP SLC13A3 TSLP IRAK4 TRMT9B CACNA2D1 MUSK AOAH TNFAIP3 MET LAMB1 UBE3A RAC1 TPRG1 TNFRSF1B IL22RA1 PARS2 PDGFD LAMA2 IL33R IL1A TRIP12 NOS1
Column: pone.0039247.pdf-0-Unnamed_3

Paper: PMC3378692
